Gene lists read by software from the paper's tables and supplementary files (Rummagene). Names were converted to human gene symbols, whatever the organism studied; row order is not kept.

Genes (467): CCDC50 ZNF736 CCDC81 LSM8 RPUSD2 MOB3A TNFRSF18 CSPG4 AP5Z1 GREM1 NEXN ERO1B SOX7 TANGO2 AJUBA GPC2 AMOT MED18 ETV3 VMP1 AMN1 LRIG1 USB1 CHP1 LENG9 NT5C3B GNA11 ALKBH2 THOC3 NUDT7 GPRIN1 H3C8 SMIM3 H4C12 SMAD7 MLLT11 TIMM8A ZNF256 MRPL57 CLEC14A RIMS3 AUNIP MT1F NFKBIL1 ALDOC C11orf71 TBC1D31 ZCWPW1 TRIM32 CPQ CKS1B DNAJC17 MIEN1 GLUD2 AIDA CACNB3 HPDL CERS5 PTCH1 CYB561A3 CNIH1 NUFIP1 SPDL1 MRPL36 PDGFRB GID4 VPREB3 BCAS4 PINLYP BOD1L1 CNPY4 ID1 TMEM186 KAT6A PIGW SAC3D1 IMMP2L HNRNPDL YIPF6 FAM219A ZC4H2 ZNF845 MED9 CDKN2A C15orf61 CLMB METTL16 LRR1 DPM3 PPP1R18 BLK SMCO4 SMIM15 EGR3 KCNK12 SNX25 COX14 SLC25A14 RAB30 H2AC12 RGL1 AREL1 VPS50 CD70 CRACR2A ZNF684 GAMT RGS1 DEPP1 CAMTA1 MMP14 KCTD7 H2BC9 BBC3 DNAAF5 IL21R THAP1 SMIM14 INO80C UQCC3 SUCO ADPRM UQCC2 H2BC15 C9orf40 MTERF3 UBE2S MPC2 TMEM60 PAX5 MSMO1 TBXA2R FBXO43 ALKBH8 H1-3 SEMA7A SNAI3 IRAK2 RUMY1 NDUFC1 RBSN C5orf34 SMAGP NKD2 H2BC18 NOCT DDIT4L UGT3A2 AVEN ACYP2 BOP1 PRSS57 GSAP BLOC1S4 PDCD1 ZSWIM9 CLP1 CEP89 ARMH1 EGR2 H3C7 CDIP1 SPIDR LRIF1 PIF1 MVB12B B4GAT1 ZFYVE9 ZNF423 FKBPL WDR81 FZD2 PRXL2C MNS1 EXO5 SMG8 ECM1 SMIM24 CFAP36 H3C10 ARL14EP XIRP1 NEMF NOL4L KBTBD8 H2AC8 PLK2 FMNL2 RRAS2 SYT1 STEEP1 INKA1 RBMS2 EMC9 VSIG10 NATD1 LRRC1 PPP1R35 RAB40B SEC11C FAM217B MEX3D MRM1 SMG9 N4BP3 GEMIN6 SDC2 FAM174C TNFSF9 H2AC21 BLOC1S6 H4C3 ABHD16A ZSCAN16 STK32C LAMC1 HACD2 VAT1L E2F6 SURF2 H2AC14 SPC24 H2AC20 H1-5 MTERF1 POLR2I WAPL ARVCF KIAA1143 CCDC85C RBM43 TEX30 IFIT3 TRMT10C CBX8 SOWAHD THEM6 CHCHD1 PANX2 STARD13 RDM1 ASAP2 CDC25C KNSTRN DYNLT2 SLC8B1 QNG1 H4C5 ITPRIPL1 GFOD1 KANSL1L HEXIM2 RAB20 HSPA1B CREBRF VWA8 BBS7 H2AC13 KAT7 POLR3K UTP23 CXCL8 FAM220A TULP3 NR2C2AP LIPT1 AKIP1 SOCS1 H1-2 H4C16 FAM133B GTF2IRD2 SERINC2 THEMIS2 FCMR IFT43 NSMF PSAT1 BMP2 GALM CTC1 GOLGA6L9 EPG5 RSRP1 EID2 APH1B SPATA2L ANXA2R OSER1 TASOR CGAS GP9 MTCL2 PBK CEP85L COA6 H3C2 DUSP14 ARHGEF39 H2AC11 BRF2 EBF1 LAMP5 AP5B1 HACD1 PATL2 SH2B2 WDR45B SUSD3 SLX4IP GLDC GSE1 PSD2 PIDD1 CNPPD1 KRT10 SLAIN1 PSRC1 H4C2 HS3ST3B1 H2BC5 MIDEAS KAZALD1 UBALD1 ZNF703 GID8 TUBB4B STARD9 H2AC16 SDHAF3 FAM43A APBB2 DESI2 GPATCH2L PCDH9 ZNF69 TMEM223 ERMN MICU2 METTL23 ARHGAP42 TUBB2A ABHD17C CNEP1R1 LDLRAD4 MSRB1 RUMY2 RTF2 TPST1 PRR14L H2AC4 SERPINI2 SLC23A1 CAMK2D H4C4 VLDLR AGO2 LAMTOR4 NOG ID3 H4C9 H3C11 THSD7A HMCES POP7 CTU1 GATB SDHAF1 H3C12 SLC35D1 PCED1A ZSCAN9 CARF SZRD1 DIMT1 RGS16 AFG2B KANSL2 SIMC1 MICOS13 MAP2K6 TMEM245 ZFP69B NR2F6 H2BC17 LYSET JADE2 H1-4 HMGA2 BORA R3HCC1L NR4A3 H4C8 PAOX ECI2 MXRA7 SLAMF1 ZKSCAN8 GINS4 ANKRD39 ZBTB14 STX1A RESF1 ZBTB21 F8A1 LYSMD1 DHRS3 NINJ2 APOBR TICRR YBX3 EFNB1 ATOSB TMEM242 H3C1 TIGAR KDM7A ZSWIM8 H2BC11 CERS2 DOK4 TUBG2 SPIB VPREB1 PTK2 DLL1 ARPP21 CCSER2 MON1A ZNF416 USP43 ATRAID CEP41 H4C11 OGFOD3 PAFAH1B3 AP5M1 DPCD BABAM1 KPTN CHST7 OXLD1 IGF2BP3 COA4 ATOSA SFMBT1 SLC16A2 ABHD17B PPP1R21 H3C3 BCL9 TLE1 GAS2L3 MGME1 MAD2L1BP HYLS1 NAT1 AGO4 NPR1 KLHL11 CCN2 SRGAP2B CLHC1 DUSP23 DACT1 SUSD6 GATC
Column: supp_gr.268490.120_Supplemental_Data_S2.xlsx-Supplementary_Data_2-Unnamed_5
Caption: Supplemental Material

Genes (936): NIBAN2 ZNF490 PLBD2 SBF2 CUL9 HIP1 ASMTL NIBAN1 ARHGAP31 ZNF250 RASAL3 CPEB4 HOXA9 ATF5 ZAP70 TANC2 SH3BP5L MCOLN1 NUMBL SIPA1L1 PIK3R2 IQCE FEM1A RARA PCDHGA10 PTPN23 RUSF1 APOLD1 SANBR LMBR1 GCLM SMAD3 TNS3 EEPD1 RANBP10 ERF TRIB3 TESK1 CIC SEMA4B RASSF4 HERC6 H6PD MYOF ERN1 TFE3 GPR183 SPPL2B MXD4 GLYR1 PHAF1 EPN1 PLD6 PRAM1 NUDT16 GARRE1 TSHZ1 TMEM63A SCD SLC7A5 PLA2G12A NLRP3 SGK1 TRMT5 VAV2 THBS1 ZC3H12C NAV1 TNRC18 MYH10 IFI30 ATXN1 AP4S1 CALML4 AHNAK TLN1 MYO5C FN1 PPP3R1 KRABD5 C1orf21 CYTH1 ZSCAN22 PDE1B ZNF236 ABCB6 MN1 ZNF433 DPH1 GFOD2 AEN MAST3 ARHGEF3 CD86 HSPG2 CARS1 ZNF701 APBA3 IL12RB1 GDF11 FIGNL1 SBF1 MVD WDR89 METTL4 PLA2G15 PCSK7 SLC22A23 VDR CRTC3 OPTN GCNT2 IKBIP PLD1 SERPINH1 ACACA TARS2 PECAM1 TMEM68 CHST2 MTA1 CD93 GALNS PKP4 TMEM63B SLC7A7 ACOT11 HIPK2 KLHL21 NUDT22 MIDN DYRK1B SYTL3 ANKDD1A DNAH1 SNTB2 WDTC1 SNX9 HIVEP1 PLAGL1 SLC39A11 CASK DYSF TAF5L SSH1 ATP10A ORMDL3 GRINA TSC2 IGFBP2 PPM1M CLOCK IKZF2 CROCC MGLL FAM120C SNTB1 NIPAL3 TICAM1 ARHGEF12 ANGEL1 ATXN2 SHMT1 F11R KDM5C ZNF749 RMND5B CTSZ CST7 SNX30 TP53INP2 SLC7A6 KIFC2 KLHDC4 SLC27A3 CLN8 PRKAG2 RPS6KA4 SLC11A1 PPP1R16B ABTB1 SPINT1 PON2 MINPP1 TJP2 FAM78A ARHGEF1 RAB31 ZNF827 OAS1 MAST4 LEF1 SPARC CHST12 AP1S1 CELSR3 LATS2 CD300LF FRAT1 QSOX1 AP1S3 ADAM19 BCL3 HPS3 TNFRSF10B OBSCN BMPR2 SP110 WDR3 TUBA8 ZNF473 ITGA9 RLIG1 PTGS1 ZBTB8A LIMD1 ZGPAT CYRIA LMBR1L CORO1B HOXA10 BCAS3 MAST2 ZHX3 DNAAF9 BMP2K CD300A LRCH4 CSF1R NUDT18 ADCY7 SEMA4C TRAF1 SLC12A9 PWWP2B RASSF7 IPPK TUBD1 NPC1 GLCE UNC93B1 ZNF219 CETN3 LRRK1 TMEM134 KANK2 EXOC7 PFKFB4 L3MBTL3 ST3GAL4 SCAMP4 LFNG TXK ORAI2 DARS2 DLGAP4 CHM TMTC2 UAP1L1 FADS3 FAH DTX4 RIN3 MAFK RMI1 LYPLAL1 RNPEPL1 DENND5B RGS3 TMEM106A SLC25A25 SUPT6H WIPI1 GALNT10 RRM2B SLC41A1 DENND1A PLK3 INPP5B LCK PPARD CLCN7 SUMF1 ADARB1 SLC45A4 MGAT2 GPSM2 ADAMTS10 PAQR8 ITGB7 FLYWCH1 BTRC ADCY6 FOXK1 MIER2 IL13RA1 LRRC27 ANKZF1 SPRED2 JDP2 BCORL1 SPNS1 DNMBP LZTR1 GCLC ATPSCKMT PTPN4 SESN2 PACSIN2 FNDC3B ZSCAN2 MZF1 ZFYVE19 PLAU CEMIP2 CRYBG3 PRDM15 CLCN6 MRI1 PCCA ARID3B MERTK CTNS MPPE1 MTF1 GNL1 EXTL3 SLC16A5 SIRPA SLC16A3 SLCO4A1 C1orf216 CCDC71 NCKIPSD FASN THRA RNASEL TNS1 HSD17B12 SOX12 ZBTB17 IL17RA RNF121 PLEKHA5 HGS STK11IP RAB11FIP4 PLD4 GABARAPL1 NLE1 B3GALT6 MAPK12 CPPED1 SPECC1L HLX CBX6 MAPKBP1 SLC1A3 RYK RRAS GSK3A SFXN5 CYTH4 EEA1 LY86 CACNB1 TRAPPC9 VAMP1 HOXA4 KIAA0586 PI4K2A CHLSN ACOX3 MTRFR RAB3D B3GNT5 GNAI1 HS6ST1 FBXO10 CXCL16 LTBP3 ILK ARAP1 ABCA2 MATCAP1 SGSM3 SLC37A2 PXN ANKRD52 PRKCH ITPRIPL2 PHLPP2 PLXND1 NMT2 KLC1 TMEM44 ABCC5 FTO CTDP1 UBOX5 CLN6 ZNF594 PIGN PCBD2 ZKSCAN2 CLCN5 ZBTB20 IPCEF1 ARHGAP21 ZNF646 ST3GAL3 HOMER3 MAZ SNX8 CAMK1 ATG4D FSTL3 TOM1 SH3BP1 NCEH1 FLVCR2 ZFHX3 DNM2 TAF4 ADAM28 SULF2 ABLIM1 RHOBTB1 PCDHGA11 CASP9 ANPEP BAHCC1 BMF HEATR6 CHST15 RPS6KA2 PRDM1 TP53I11 KIAA0513 PDXK CLN3 WDFY3 CLMN MAP1S OSGEPL1 ANKRD13B SHFL TRPM2 YES1 HCK TMEM106B ZNF746 ENGASE FURIN RAP1GAP2 SLC25A29 ZNF543 ABCA7 GPHN LYST DAAM1 ASPSCR1 CD68 TCTN2 DGKZ SQSTM1 WDFY4 URB2 SAMD4B WDR7 XAF1 IRF8 PTK7 SENP3 XPC SLC9A8 RCAN1 QTGAL HIP1R LDLRAP1 DSE FGR PML ZNF335 NUBPL ZNF397 NADSYN1 POLH PLTP SOCS3 POFUT3 SH2B1 DLG5 BBS10 RPS6KB2 ZEB1 KCTD13 LRP10 PPM1H ZNF507 KCTD5 PIGO SLC10A7 GIMAP8 PCYOX1 KBTBD7 SLC19A2 PDF LACTB ZFYVE1 PPP1R9B DAB2 TLR2 PDE4DIP BTBD2 ULK1 FMNL3 FAM53B MICAL2 ZNF526 AGRN FAS SLC30A1 PLCXD1 GABARAP KIF1B MRC2 ZNF8 ZNF93 CALHM2 SLA PHACTR2 NDRG1 HEXA BCL2L11 TRIM14 HEATR3 AGPAT2 KCNA3 HK1 MLKL GBGT1 PRKCA DNAJB2 BACH2 SAMHD1 ABR ZBTB45 ZDHHC23 TPM2 NLRP12 TNFRSF1B CRIP1 DVL1 PHF21A PPP1R16A DLC1 PLA2G4A STXBP5 LRRK2 STAMBPL1 UNKL DOCK5 WWC3 ANO8 CEBPB TTYH3 VPS33A MLC1 ZNF608 LY9 CLTCL1 EHBP1L1 ANKRD50 SLC25A35 DFFB MINK1 TREML2 SRGAP2 NDE1 RALGDS TMCO4 ALDH3A2 TXNDC5 ARID5A EPB41L2 KIF16B ARHGDIA CD82 RAB37 WT1 FBXL4 MTHFR PHF1 MBD6 MBLAC2 ZNF559 ITPK1 NEDD9 NIPA1 ABCC10 GNB5 RIN2 SERAC1 TBC1D14 KIF21B TLR6 FBXO46 ADRB2 C18orf54 ZFYVE16 SLC35E1 ZMAT3 IL10RA ZMIZ2 CCR1 MYPOP ZXDC FADS2 ADAM15 IFT122 NOTCH2 CLSTN3 TCF7 RHOBTB2 SH3GLB2 JAG1 NT5DC3 UBQLN4 TBC1D9 PSTPIP1 GNPDA1 PIP5K1B ARHGAP32 HDAC5 GPR180 SYNE1 B4GALT2 SLC66A1 OGG1 DENND3 TLE3 SNAPC3 SIPA1L3 ZCCHC9 BDH1 MAML2 SFXN3 PPM1F KLF9 PPDPF ALS2 KIF13A DNAJC16 MAP3K6 HMOX1 USF1 FOXM1 SNX10 DSTYK B3GNT8 ZDHHC14 ITGA2B SMPD1 TMEM184B RELT ENTPD1 ZNF616 RBM19 TSGA10 USP20 CSNK1D SLC17A5 PYCR1 ITPRIP ZNF567 PURA KLRK1 THBS3 IL18BP MFSD6 ZBTB6 TRIM62 HOXA6 INTS5 ZNF76 SEC22A ZFYVE26 TMBIM1 PLOD1 SLC6A6 LILRB4 HOMEZ INCENP DCHS1 XRRA1 KCNK5 CPEB3 SEL1L3 FBXO25 TYSND1 GTPBP10 BAZ2A ELK1 LZTS2 IRF4 PCDHGC3 OBI1 COPG2 ERCC6 MYO1G ST6GALNAC6 HOXA7 PSMA2 CLDN12 PDE4A ABHD4 PROM1 SYNGAP1 FGD2 CHPF2 TBC1D10C ZNF618 TBL1X ZNF441 ZNF28 CDC42EP3 SLC31A2 ACAP1 ZDHHC8 TEX2 ADCY3 RGP1 YPEL2 EFHC1 KIF26B PCDHGC5 PLCB3 ERGIC2 HOXA3 BSDC1 NFIX MED12L FBXL17 PGAP3 ASPH SAMD10 ITGAX MEIS1 FRMD4A TNFAIP1 CYSLTR1 HOXA5 CCDC9B DST NDST1 SGSH AKT2 KATNIP BHLHE40 POM121 ATP7A METRNL PINK1 LBH ZC3H12D ANGPT1 TMEM129 NDOR1 PIK3C2B PITPNM2 DNAJC11 SLC27A2 CCNK ZNF641 CASZ1 TRIB2 SLFN12 IRF7 SH3BP5 CCPG1 CBX7 PTCD1 NQO2 NAB2 FCHO1 MX2 INO80E ZNF792 ARHGAP18 UGDH HIVEP2 EMID1 CEBPA MIF TPCN1 TMEM170B SREBF1 MBOAT1 ALOX5 ZNF589 PNPO CABLES1 ARL6IP4 POLM RASA3 PRR5L HGSNAT KLHL36 SPEF2 CLCC1 KIF3C ALDH1B1 GDPD5 RUNX2 ZBTB7B NT5C2 ZNF813 GGA1 CPNE8 SLC43A2 PAXIP1 CPEB2 SLC25A19 HYOU1 PLXNB1 ITGAL GPT2 STS RXRA SGSM2 SMAD2 IL1RN SGMS1 ZNF816 RAB11FIP1 IGF2R SLITRK4 ATG9A TBC1D8 ALPK1 CYFIP1 NME7 INPP4A TRIM8 PITPNM1 MAN1B1 TENT4A FANCA MAMDC4 CARD9 ST6GALNAC4 SFT2D3 SLC25A42 VILL KCNAB2 ZNF318 SMAD1 C10orf88 BCKDHA ANGPTL6 TLR4 PLXDC2 PTPN9 LIMK1 MFAP3 PTPRJ CAPN3 NFAT5 COL24A1 DHCR24 ABAT RPTOR FGFR1 BCL6 SLC36A1 KMO ARID3A PARP11 ANKRD44 EMILIN1 MLLT6 ERMAP SLC38A7 CTDSPL GPR107 NR4A1 ULK2 PPME1 SARS2 XYLT2 ACVR1 ZNF17 RALGAPA2 AOPEP PLXNA1 TMPPE GRPEL2 OAS3 ABTB2 VCAN POU2F2 ZNF785 ABTB3 CIT GALNT6 INTS3 DGKG MRS2 DNASE2 POLR1G XRCC3 CEP164 PGPEP1 ATP13A2 TSPAN17 KCTD12 TBC1D4 IL27RA PCK2 CCNA1 MGRN1 ZCCHC2 APOL1 LDLR ATG7 C1orf159 ZBTB22 TADA2B QPCTL CNNM3 HEG1 PLD3 ZNF398 BTBD9 GBP2
Column: supp_gr.268490.120_Supplemental_Data_S2.xlsx-Supplementary_Data_2-Unnamed_7
Caption: Supplemental Material

Genes (546): SLC35G1 ASPNAT ANK3 TFAP2A GLI3 CYP2U1 SGCB MOCS3 PHLDB1 SAMD11 PLEKHH1 PRDM11 NCR3LG1 CLCN4 MPZL3 ARMH4 ROBO1 ADAMTS6 ZSCAN32 OTX1 RFX8 KDM4D SENP8 RASD2 TBC1D32 ZNF653 NRP2 PFN2 GABRA3 CCDC171 TACC2 VSIG10L TRIM72 PLEKHA8 NEURL2 LTBP2 BTNL9 GSDME RORB EPHA3 CFAP70 MCC STON1 ADGRA2 PTPRR ICAM5 UACA SPATS2L MVK SLC26A9 ZSCAN31 EFNB2 SPAG8 MEAK7 PLOD2 PDGFD SHISA2 RGS7 SORBS2 PPP1R13B VWA5B2 OPHN1 MOB3B ISL2 SPAG1 ZNF530 FER DLX1 MAP10 MPPED2 CDIN1 PCDH17 TMEM86A ZBED8 MCOLN2 HMX3 IRS1 POPDC1 EPB41L3 ZFPM2 CHPF DACT3 PROX1 ARHGEF26 TLN2 RALGPS1 JAM3 PPM1E PTPRM ACVR2B NFATC4 FOXF2 STXBP1 SMAD6 ADAMTS9 ZNF79 RHBDL1 STOX2 ATL1 BAG2 NHS ROBO3 RAB23 RGMB SPTBN2 PDE6B KLF5 TNFRSF12A VEGFC LAMA3 TEF GTF2IRD1 PCLO MESP1 ITGB8 ZNF366 SLC26A11 ST18 COL5A2 HOMER2 BEGAIN TBC1D30 AIFM2 CRMP1 SIPA1L2 TWIST1 GJC1 MSX1 MGAT3 PI16 SLC25A53 INHBE RASAL2 CCDC7 TRHDE HOXA2 COL1A1 ACVRL1 H2AC15 ELOVL6 ARSG EPHB3 LRRN1 WWTR1 GRID1 PRICKLE1 GPRC5C MYLK3 FMOD CTH ATP13A4 GPR63 AMN SLC22A5 LDB3 PPARGC1A ADGRL1 PRICKLE2 SCML4 ALDH7A1 LCMT2 FILIP1L GJC2 DGKH DLG3 PLCH1 FAM81A AK9 SLC7A11 BMP8B STRIP2 DGKI MYO1D ENAH STC2 POMGNT2 FOXP2 NANP MACC1 DRC10 AK5 NT5E MYCL SLC16A13 TEAD4 SOX11 GPC6 PCSK6 MYOM1 ADGRB2 GABBR2 BEND4 TM6SF1 LRRC37A3 LRGUK SEMA4F BCO2 SMPD3 SPRED1 CSF1 PDE7B CACNB4 HSPB7 KCNMB2 CCSER1 UNC13B CA11 SOBP SYTL2 MYRIP TIAM1 H2AC17 SLC12A5 LIMCH1 HGD FJX1 DNAH7 PPP1R14C TLCD5 AMH ATRNL1 EDIL3 MYO1B KHDC1 FRMPD1 HHAT KIFC3 ATP9A ADD2 SLC12A8 FSTL5 TRIP10 ADGRL3 PTPRG EFCAB11 ACER2 TMEM45A TTC39B SCIMP TBX15 SEMA3A PCDH12 SERPINE2 ZNF584 WNT10B HOXC4 LPAR4 ELAPOR2 PELI3 ZNF485 ZNF239 NQO1 ROR1 PAX6 RAB39A LRRC15 CAB39L ZNF486 ZNF521 ANKEF1 LPAR1 IRAG1 MRAS ISM1 PTPRK FZD1 PPP1R13L SLC2A13 KCNG1 SCN5A HTR7 SH3PXD2B FERMT2 ST6GALNAC3 MMAA TREM2 BMPR1A MUC1 TGM5 KCNMA1 ADAMTS18 NLGN4X CDX2 ALG14 CTTN YAP1 ZNF730 HOXA1 ARHGEF10 USP2 IRX5 C19orf73 PTPN14 KCNN3 ME1 CTXN1 JPH1 KIAA1614 NCKAP5 TLCD3A ADAM22 SORCS2 CLDN7 GPR84 MPZ CFAP45 PLEKHA6 LIPT2 ZNF773 PPP1R9A ZNF200 UGT8 TENM4 NXN FSTL4 PRDM5 TPBG AK4 NFIA DCHS2 SLC7A2 OCIAD2 GAS1 TREML1 MYO1E STYK1 GRAP2 ITGA11 ITGB5 IGFLR1 UST MOCS1 ASIC1 UBXN10 ARMCX2 IL9R ENPP2 FAM114A1 DLL4 DOCK1 C2 FMO4 SH2D3A LGR5 MYBPH VASH2 PC SALL4 EPHA7 MID2 SORBS1 PTPRD DNAJC22 ABCA12 PPM1L BAMBI SCN8A GPR137B TEAD3 PRSS12 RNF217 EPAS1 TENM2 ULBP2 SPRY4 KNDC1 NDRG2 TMEM231 DOCK4 SLC35E4 P2RY1 IRX3 CASKIN2 GPR85 MAGI1 PEX12 NPAS2 NUDT11 BTBD19 MYLK C1orf198 CCDC184 CMYA5 CGNL1 BICC1 UNC79 KLHL27 SOX13 ARFGEF3 EPHA4 KIF21A ITGA2 KDR SH3BP4 HOPX PGBD5 EDA AGAP1 CDCP1 PANK1 PXYLP1 PCDH10 WNK4 DAB2IP TBX18 CNKSR3 PARD6B GREB1 CARNS1 GPR83 RGMA SCN9A INKA2 XKR9 MAP3K9 CD226 PLEKHA1 MAP9 MAP2 KLRC2 CEP126 MDGA2 EPB41L1 CCNJL ANKRD18A ADGRL2 PAPPA2 ABCB4 MYEF2 GRM1 SLC38A6 RIBC2 SDK1 ARMC9 ARHGAP20 RNF150 CSKMT FCRLB HOMER1 BHLHE41 DPH6 ERBB2 IGSF3 DYNC1I1 ANK2 LRATD2 NRP1 EPS8 UBE2D4 TSPAN5 SLC25A23 L3MBTL4 C6orf163 RAI14 FGF18 KHK FARP1 LRIT3 CLEC9A BDNF IL1R1 SHB PTPN13 EYA1 RORA THBS4 MAP3K7CL SLC16A9 SLC6A9 HTR1F ADGRD1 MIPOL1 RTN4RL2 GRHL1 TNFSF14 DPYSL3 CTTNBP2NL SLC17A7 CHAC1 CXCR3 GRIN2B ZNRF3 KIAA1671 TTC9 FGGY WLS ADAMTS1 MAF KIAA0825 HGH1 TPH2 SLC2A14 NUAK1 PALLD MTUS1 LONRF3 APBA1 PKDCC SAMD4A ABCB9 E2F5 MTCL1 RASSF8 DLX3 GPAT3 DTNA FSTL1 FBXO32 PLEKHH3 KIAA1217 MINAR1 SLC25A27 DDR1 BMP4 RAPGEF4 TMEM38A ELOVL2 EGF AKAP6 ABCB1 GPC1 MAGI3 SPSB1 FAM184A CDR2L PSMC1 ZSWIM3 CAMSAP2 MAPK10 HCN3 FGF9 FGF11 SOX5 NOS1AP ZDBF2 PIR ZNF771 FAM171B RAPH1 NRXN3 FBLN7 SPIRE1 RMDN2 FBLN1 SLC8A3 ENO2
Column: supp_gr.268490.120_Supplemental_Data_S2.xlsx-Supplementary_Data_2-Unnamed_9
Caption: Supplemental Material

Paper: PMC8256865 (part 2 of 2)
